Source: Rummagene, which extracts columns of genes from supplementary tables. Genes are given as human symbols even where the study used another organism, and not in the table's order.

Genes (531): AADACL3, AASS, ABCD4, ACD, ACTA1, ACTL10, ADRA2B, ADRA2C, ADRB3, AGPAT5, AGTRAP, AIFM3, AKIRIN1, ALOX12B, ALX3, ANGPTL6, ANGPTL7, ANHX, ANKRD34A, APELA, APEX1, APOE, ARC, ARHGDIA, ASB10, ASCL2, ATG9B, AURKAIP1, AVP, AXIN2, B3GNT2, B3GNT4, B3GNT6, B3GNT9, B4GALNT1, BCL11A, BCL6B, BHLHE23, BPIFB6, BSG, BTG1, BTNL9, C10orf53, C1GALT1, C1QL2, C1QL4, C5orf52, C6orf47, C9orf50, CALCB, CALY, CBLN1, CBLN2, CBS, CCDC177, CCDC87, CCN1, CCN2, CCND2, CCNP, CD200, CD207, CD248, CD300A, CD300E, CD300LB, CD7, CDC7, CDH15, CDHR2, CDK2AP1, CDK5R1, CEACAM21, CEBPA, CENPB, CHADL, CHAF1A, CHP2, CHST2, CILP2, CIMAP1B, CLDN5, CLDN6, CLEC14A, CLEC17A, CLEC2L, COA3, COMP, CORO6, COX6B2, CRB2, CRIP1, CRIP2, CST9, CTSC, CTSG, CXCL12, CYP4F22, DCAF12L1, DDN, DDX25, DES, DHH, DIO3, DIRAS3, DISP2, DLL3, DLX2, DMRT2, DMRTB1, DNAJB13, DNMT3B, DNMT3L, DPPA4, DPPA5, DPYSL3, DR1, DRD1, DSEL, DUOXA2, DUSP2, DUSP22, DUSP23, DUSP29, ECEL1, EGR1, EGR3, EGR4, ELOVL3, ENTPD2, EPHB3, ERVMER34-1, EXOC3L4, F7, FABP3, FAM124A, FAM229A, FAM43A, FBRSL1, FBXO39, FBXO46, FBXO5, FCMR, FEV, FGF19, FGF2, FGFR2, FLRT1, FNDC8, FOXA2, FOXB2, FOXC1, FOXC2, FOXD2, FOXE3, FOXF1, FOXI2, FOXL1, FOXO1, FRG2C, FSCN2, FTCD, FUZ, FZD1, FZD10, FZD2, FZD8, FZD9, GABARAP, GABBR1, GADD45G, GALNT9, GATA2, GBX2, GCK, GCNT2, GDF11, GEMIN4, GFPT2, GIMAP5, GIMAP6, GJB4, GJB5, GJD3, GJD4, GLUD2, GP1BB, GPR162, GPR55, GPR6, GPR62, GPR88, GPRC5B, GRIN1, GRM6, GRPR, GSC2, GSG1, GSX2, GTPBP3, H3-4, HAND1, HAS3, HASPIN, HBM, HELT, HEPN1, HES2, HES6, HLA-G, HMX2, HMX3, HOXA4, HOXA5, HOXA6, HOXA7, HOXA9, HOXB1, HOXB2, HOXB3, HOXB4, HOXB5, HOXB6, HOXB7, HOXB8, HOXC11, HOXC12, HOXD1, HOXD12, HOXD4, HOXD9, HPCA, HR, HSPA2, HSPE1, HTR1A, HUS1B, ICAM4, IFNK, IFNL4, IGFBP2, IGLL5, IGSF8, IGSF9, IL36RN, INKA2, IRF2BP2, IRF5, IRX1, IRX6, ISCA2, ISX, ISYNA1, ITGA2B, ITPKA, JUN, KAZALD1, KCNA10, KCNA5, KCNF1, KCNH3, KCNJ11, KCNJ3, KCNJ5, KCNK5, KLF4, KLK15, KNOP1, KRTAP5-9, L1TD1, LBX2, LCNL1, LDHB, LGR4, LHX3, LHX5, LIMD2, LIN28A, LIPE, LPAR5, LPO, LRCOL1, LRP8, LRRC26, LRRC4, LRRC47, LRRC61, LRRN1, LRRN4, LRRTM1, LTK, LY6H, LY6K, LYNX1, LYPD2, LYPD4, MAD2L2, MAFB, MAGEL2, MAL, MAP1A, MAPK11, MC1R, MC3R, MCL1, MDH1, MEST, METTL1, MEX3C, MFAP2, MGAT2, MLNR, MNX1, MPLKIP, MPO, MPST, MRFAP1, MROH6, MRPS17, MSMO1, MTF2, MYCN, MYF5, MYL6, NANOG, NAT14, NAXE, NEFM, NEIL1, NEUROG3, NFKBIA, NGB, NHLRC1, NKPD1, NKX1-1, NKX2-1, NKX2-4, NKX2-6, NKX2-8, NPBWR1, NPDC1, NPY4R, NPY4R2, NR2F2, NRBP2, NTN5, NUDT1, OPALIN, OPLAH, OR13J1, OSR1, PABPC4L, PAQR3, PAQR9, PAX1, PCDH10, PCDH7, PCDHGA11, PCDHGB4, PCDHGB6, PCDHGC3, PCDHGC5, PDPN, PDX1, PDZK1IP1, PFN1, PGAM1, PHC1, PHF21B, PHLDA2, PIM2, PLA2G3, PLEKHA5, PLPP1, PMAIP1, PNMA8B, PODXL, POM121L2, POU4F2, POU4F3, POU5F1, PPP1R15A, PRAME, PRDM14, PROB1, PRODH, PRPH, PRR18, PRSS22, PRSS56, PRSS8, PSD, PTAR1, PTF1A, PTGDR2, PTGER4, QSER1, RAB3A, RAB42, RAET1G, RAPGEFL1, RASL10A, RASL10B, RASL11B, RBPMS2, RCOR2, RDH16, RGMA, RGS9BP, RHOB, RND1, RPL30, RPL7, RPL8, RPS21, SALL1, SALL2, SAMD11, SC5D, SCGB3A2, SEC31B, SEMA6A, SEPTIN5, SHH, SHROOM1, SIGLEC8, SINHCAF, SIX6, SLC16A1, SLC16A8, SLC1A7, SLC22A8, SLC25A22, SLC25A39, SLC25A4, SLC29A1, SLC35D3, SLC5A2, SLITRK5, SNAI1, SOWAHA, SOWAHB, SOX17, SP6, SPACA3, SPAG7, SPATA31H1, SPATA32, SPHK1, SPON2, SPRN, SPRY1, SPRY2, SSC5D, SSTR1, SSTR4, STUB1, SYT15, SYTL1, TAS1R2, TCEA3, TCEAL2, TCF3, TCF7L2, TDRP, TEDC2, TEKTL1, TERF1, TEX22, TEX30, TLX1, TLX2, TMED1, TMEM121, TMEM139, TMEM177, TNFSF9, TPBG, TRIL, TRIM24, TRIM71, TYMP, UBD, UCK1, UCN, UGP2, UNC93A, UQCRH, URM1, USP2, USP44, UTS2R, VANGL2, VASH1, VASH2, VAX2, VRTN, VSIG2, WFIKKN1, WNT10B, ZFHX2, ZFP3, ZFP36, ZFP37, ZFP42, ZNF121, ZNF132, ZNF134, ZNF16, ZNF195, ZNF280A, ZNF32, ZNF397, ZNF416, ZNF436, ZNF441, ZNF462, ZNF467, ZNF503, ZNF514, ZNF532, ZNF551, ZNF605, ZNF623, ZNF644, ZNF7, ZNF703, ZNF775, ZSCAN1, ZSCAN10, ZSCAN32
Column: 13059_2021_2465_MOESM3_ESM.xlsx-NucS7-gene
Caption: were found in Additional file 1: Suppl. Notes, Fig. S16 and Additional files 2, **3**  Additional file 3. The lists of cell type-specific NucSs-genes for H1

Genes (49): AFF3, ANO1, CDH11, DBX1, DNAJB8, EIF4G3, FKBP9, FZD10, GATA2, GIMAP6, HEYL, HNRNPR, HOXA1, HOXA2, HOXA3, HOXA4, IMPG1, KBTBD2, KCNA10, KCNA4, KLHDC7A, MAGEB16, NKAPL, NTRK3, OTP, PGBD1, PJA1, PLAGL1, PPIE, PRICKLE1, RAET1G, SCUBE3, SERBP1, SHB, SLC46A2, SLITRK2, SOX1, TBCA, TBX3, TBXT, TCL1A, TCP11, TIMCC, WLS, ZBTB35, ZNF644, ZNF76, ZSCAN26, ZSCAN9
Column: 13059_2021_2465_MOESM3_ESM.xlsx-NucS9-gene
Caption: were found in Additional file 1: Suppl. Notes, Fig. S16 and Additional files 2, **3**  Additional file 3. The lists of cell type-specific NucSs-genes for H1

Genes (426): AASDHPPT, AASS, ABCF1, ACAD8, ACADVL, ACIN1, ADAMTS4, ADAT3, AEN, AGPAT1, AJUBA, AKR1B1, ALDH1B1, ALDH3A2, ALYREF, AMOTL2, AMT, ANAPC15, ANAPC2, ANGPTL7, APBB2, APH1A, APOE, ARF1, ARFIP2, ARHGAP45, ARHGEF19, ATG101, ATMIN, ATP5F1E, ATP5IF1, ATP6V0C, AUP1, AXIN2, B3GALT5, B4GALT2, B4GALT3, BAG5, BAHD1, BCL2L2, BEND4, BET1L, BOD1, C1orf216, C1orf226, C6orf120, C6orf132, C6orf47, CA14, CALM2, CALM3, CAMKV, CAPG, CBARP, CBS, CBY3, CCDC8, CCDC86, CCND1, CCND2, CD63, CDC34, CDCA7, CDCA7L, CDH3, CDIPT, CDK1, CDK9, CDKN2AIP, CENPX, CHAF1A, CHCHD4, CHST10, CIDEB, CKS1B, CKS2, CMTR2, CNOT12, COPS7A, COX5B, COXFA4, CPZ, CRMP1, CSNK2B, CTSD, CUZD1, CXCR6, CYB5D1, CYP2S1, DAPK1, DAXX, DCAF15, DCTN1, DDIT3, DDX5, DHCR7, DHRS3, DMKN, DNAJB1, DNMBP, DPH2, DPPA4, DPYSL3, DSEL, DUSP1, DUSP5, DUSP7, DYNLL2, EIF4A1, EIF5A, ELF3, ENO2, ENSA, ERCC2, ERG28, ERP29, ERVH48-1, F11R, FABP3, FAM124A, FAN1, FANCF, FEM1A, FGFR2, FGFR4, FHL2, FOXRED1, FSTL1, FTH1, G6PC3, GABBR1, GADD45GIP1, GATD3, GCC1, GFER, GHRL, GINS3, GLI1, GMIP, GNPDA1, GOT2, GPANK1, GPBAR1, GPRC5B, GRPR, GSPT2, H3-3B, HAPSTR1, HAUS5, HDHD5, HIF1AN, HILPDA, HIPK4, HMGN2, HNRNPA2B1, HNRNPL, HOOK2, HSBP1, HYOU1, ILK, IMPDH2, INKA2, IRF9, ITM2C, ITPRIPL1, JAGN1, KATNB1, KCNG3, KCNK6, KHSRP, KIAA1143, KIF1A, KIF26A, KLF10, KLF6, KLHDC9, KLHL17, KRT18, LARP7, LBH, LIG3, LIPT1, LPAR2, LRRC46, LRRN1, LSR, LTB4R2, MAD2L2, MAN2C1, MANF, MAPK7, MCM2, MCM5, MCRS1, MED8, METTL22, MIEF2, MIIP, MIS18A, MOAP1, MRM3, MRPL38, MRPL43, MRPL44, MRPL51, MRPS15, MRPS18A, MTARC1, MUTYH, MYBL2, MYL12A, MYL9, NAGLU, NAXD, NCDN, NDUFA7, NDUFB4, NDUFS8, NFE2, NFKBIE, NIT1, NOL12, NOP10, NOPCHAP1, NT5DC2, NUAK2, ORAI1, PARP1, PARS2, PCDH1, PCDH18, PCSK9, PDGFA, PDP2, PDPN, PDRG1, PELP1, PFDN5, PGAP6, PHC1, PHF23, PHGDH, PIP4K2C, PIP4P1, PLA2G3, PLEKHO2, PLK3, PMEL, PMVK, PNPLA2, POLR1E, POLR2C, POLR2E, POLR2F, POLR2K, POLRMT, POP4, POU5F1, PPIB, PPP1R15A, PRDM14, PRKAB1, PRPF31, PSAT1, PSIP1, PSMB4, PSMC5, PSRC1, PWP2, RAB34, RANBP3, RANBP6, RBBP9, RBM14, RBM15B, RBM38, RBM4, REXO2, RFNG, RFX5, RGL2, RHOT2, RND1, RND3, RNF167, RNF181, RNF5, RPAIN, RPAP1, RPL19, RPL23, RPL26, RPL31, RPL34, RPL37, RPL5, RPS14, RPS16, RPS3, RPS4Y1, RPS7, RPS8, RSAD1, RSKR, RTL10, RTL6, SALL4, SAMM50, SBK1, SCLY, SCRIB, SDR39U1, SEC22B, SELENOV, SEMA6A, SERTAD3, SLC16A1, SLC25A39, SLC2A3, SLC2A6, SLC30A1, SLC35B1, SLC38A2, SLC5A6, SLC7A8, SMARCD1, SMYD5, SNX33, SOX13, SPCS1, SPRYD4, SRPRA, SSR3, ST6GAL1, STK16, STOML2, SUGP1, SUOX, SURF1, SURF4, SYNGAP1, SYT6, TBL3, TCN2, TEDC2, TIMM10B, TINF2, TMC6, TMEM115, TMEM160, TMEM179B, TMEM186, TMEM25, TMEM9, TMEM97, TMEM98, TMUB2, TOMM40L, TOP1MT, TP53RK, TPM2, TPT1, TRAPPC14, TRIM35, TRIM45, TRIM65, TRIML2, TRIR, TRMT10C, TSR2, TSSC4, TUBA1B, TUSC2, TWNK, UBL7, UCP2, UNC119, UNC119B, UQCRQ, USF2, USP44, UXS1, VANGL2, VASH2, VAT1, VSIG10, WDR24, XBP1, XTBD1, YWHAG, ZBTB39, ZDHHC22, ZFHX2, ZNF101, ZNF146, ZNF154, ZNF195, ZNF256, ZNF304, ZNF317, ZNF34, ZNF35, ZNF397, ZNF460, ZNF511, ZNF517, ZNF544, ZNF574, ZNF586, ZNF587B, ZNF589, ZNF655, ZNF669, ZNF724, ZNF732, ZNF738, ZNF749, ZNF766, ZNF776, ZNF8, ZSCAN10, ZSCAN29, ZSCAN32, ZSWIM1, ZWINT, ZYX
Column: 13059_2021_2465_MOESM3_ESM.xlsx-NucS10-gene
Caption: were found in Additional file 1: Suppl. Notes, Fig. S16 and Additional files 2, **3**  Additional file 3. The lists of cell type-specific NucSs-genes for H1

Genes (161): ADD2, AKAP1, ALPL, AOC1, APELA, B3GALT5, B3GAT1, B3GNT5, B4GALT6, BCL11A, BCL11B, BSND, C1GALT1, C22orf31, CA14, CACHD1, CAMKV, CCDC88C, CDCA7L, CDIP1, CDK5R1, CECR2, CEP295NL, CGNL1, CLDN6, CNN3, CRIPTO, CRYGN, CSNK1G2, CSRP2, CST11, CTSZ, CXADR, DAPK1, DCTN1, DDX3Y, DIPK1B, DPPA4, DRAXIN, EID3, ELAVL2, ERVFRD-1, FABP5, FGFR4, FHL3, FIMP1, FOXA3, FOXO1, FRAS1, GAL3ST3, GCNT2, GLI2, GNA11, GRK2, GSPT2, HAS3, HCN4, HMGB4, HPDL, HPN, HRH2, HSD17B1, IFFO1, IGSF8, IGSF9B, ISYNA1, ITPK1, ITPRIP, KCNJ1, KCNN2, KCNQ2, KCTD14, KIF21B, KIF26A, KIRREL1, KLF13, L1TD1, LIMD2, LIN28A, LINGO1, LRRC14B, LZTS3, MAP2K6, MARK1, MYCN, MYL9, NANOG, NAP1L3, NECTIN1, OR8A1, PAK1, PDZD4, PHLPP1, PLA2G2A, PLA2G3, PLPP2, PMEPA1, PRLH, PRSS48, PYGM, RASL11B, RBPMS2, RCOR2, RNASE1, RNF113B, ROR1, RPL12, RRAS2, RYBP, S100B, SALL3, SALL4, SC5D, SEMG1, SHANK2, SIT1, SLC12A7, SLC1A3, SLC22A23, SLC36A4, SLC45A4, SLC6A6, SLC6A9, SLCO4A1, SMAD7, SMCO4, SMG6, SPSB4, SSBP3, STARD4, SULT4A1, TAC3, TEX35, TIMM13, TIMP2, TINAGL1, TMEM125, TRIM71, TUB, TUBB2B, UCKL1, VANGL2, VGLL4, VRTN, VSNL1, ZFHX2, ZFP42, ZIC3, ZNF154, ZNF165, ZNF232, ZNF256, ZNF260, ZNF385C, ZNF397, ZNF423, ZNF513, ZNF608, ZNF648, ZNF766, ZSCAN10
Column: 13059_2021_2465_MOESM3_ESM.xlsx-NucS11-gene
Caption: were found in Additional file 1: Suppl. Notes, Fig. S16 and Additional files 2, **3**  Additional file 3. The lists of cell type-specific NucSs-genes for H1

Genes (473): A1BG, A4GALT, AARD, AASDHPPT, ACY1, ACYP1, ADPRM, ADPRS, AEBP2, AGRN, AGRP, AKAP5, AKIRIN1, ALAD, ALOX12, AMMECR1, AMZ1, AP1AR, AP1S3, AP3M1, ARHGAP27, ARHGAP29, ARHGEF2, ARIH2, ARK2N, ARL16, ASXL1, ATG4D, ATP5ME, ATP6V1E1, ATPAF2, AUNIP, B3GALT2, B3GAT3, BAG2, BAHD1, BAZ2B, BBC3, BBS4, BCKDHA, BCL2L12, BCOR, BICDL2, BIK, BLTP3A, BORA, BRD1, BSG, BTF3L4, C19orf53, C1GALT1C1, C2orf15, C5orf24, C6orf136, CACNA1H, CALML4, CAPN10, CARMIL1, CARS1, CASK, CASP8AP2, CASTOR1, CBFB, CCDC34, CCDC50, CCDC87, CCPG1, CD44, CD81, CDC42EP2, CDK2AP1, CDKN2B, CELSR1, CHAMP1, CHMP7, CHRNA5, CHRNG, CISD2, CKLF, CLDN6, CMTM4, CNOT6L, COBLL1, COMMD9, CPTP, CREBL2, CSNK1E, CTSB, CXXC1, CYBC1, DAG1, DAGLA, DAPK3, DBNL, DCAKD, DCTPP1, DDAH1, DECR1, DEF8, DFFA, DGCR6L, DHTKD1, DLG3, DLX2, DR1, DTNA, DUSP14, DUSP8, DYNLT3, EBP, EBPL, EEF1AKMT4, EFNA5, EGLN1, EIF2B5, EIF6, ELAPOR1, ELL2, ELOVL2, ELP5, EMG1, ENPP4, EPS8, EPS8L2, ERBB4, F11R, FAIM, FAM171B, FAM174C, FAM220A, FAM241A, FBXL16, FDPS, FDX1, FEM1A, FHIP2B, FIGN, FKBP5, FKRP, FLYWCH2, FOXO1, FUNDC2, FUT1, FZD2, FZD4, FZR1, G3BP2, G6PC3, GASK1B, GATC, GATD1, GBF1, GCH1, GEMIN7, GINM1, GINS3, GIT1, GNA11, GNAI2, GPR137, GPRIN1, GPRIN3, GPX4, GSTT1, GTPBP1, HDIP1, HIPK3, HOMER2, HOXC6, HSBP1L1, HSD17B10, HSPA4L, HSPB8, ICMT, IGSF6, IMMP1L, ING1, IP6K2, ITM2B, ITPA, ITPRIP, JADE1, JADE3, JAG2, JMY, KCTD9, KHSRP, KIAA2013, KIF21A, KLF16, KLF9, KLHL9, LAMTOR2, LGR4, LMNB2, LMX1B, LRPAP1, LRRC47, LRRC8B, LSM11, LSM12, LSM2, LSM6, LSM7, LTAP1, MAD2L1BP, MAEA, MAP6D1, MAP7, MAP7D1, MARCKS, MAT2A, MED18, MED28, METTL23, MEX3C, MEX3D, MFAP1, MFSD12, MIEF1, MIS18A, MITD1, MLLT1, MNX1, MORN2, MOSPD1, MPP7, MRPL18, MRPL2, MRPL58, MRPS17, MTRFR, MTSS1, MYADM, MYCBP, NARS1, NAXD, NCLN, NDUFA1, NDUFA13, NDUFA7, NDUFA8, NDUFB3, NDUFB7, NDUFS5, NEBL, NECTIN1, NFIC, NFKBIL1, NICOL1, NIPA1, NMRAL1, NNAT, NOL12, NOS1AP, NPDC1, NPY1R, NR2F6, NSRP1, NT5DC2, NUDC, NUDT14, NUDT22, NUP50, OCEL1, OIP5, OSTC, OTUB1, P2RY13, PACSIN3, PAFAH1B2, PANX1, PBX3, PCBD2, PCDH7, PCDHB2, PCGF2, PCLAF, PCP2, PDIK1L, PDK3, PDP2, PEAK3, PGBD4, PGCKA1, PHF13, PHOSPHO2, PIAS4, PIERCE2, PIGM, PIM2, PITHD1, PITX1, PKN2, PLEKHJ1, PODXL, POLD1, POLDIP3, POLR2C, POLR3H, POLR3K, PPP1R13B, PPP1R18, PPP1R3B, PPP2R5A, PRKCD, PSMD11, PSME3, PTPN22, PURB, QPRT, RAB11FIP1, RAB27B, RAB35, RAMP3, RANBP1, RANBP3, RASGRP1, RBBP7, RBM10, RBM47, RBM7, RBPMS, RBX1, REST, RGS17, RHOD, RHOG, RITA1, RNF126, RNF144B, RNF151, RPL22, RPS26, RPS6KA3, RRAS2, RRP9, RTN4RL1, SAT2, SC5D, SDF2, SELENOF, SELENOK, SETD9, SFMBT1, SFT2D1, SGTA, SH3BGRL2, SH3BP4, SH3GLB2, SHMT1, SIGIRR, SKI, SLC12A7, SLC16A14, SLC16A6, SLC35A3, SLC3A2, SLC7A6OS, SLC9A2, SLC9A7, SMAD7, SMDT1, SMIM14, SMIM18, SMIM8, SMS, SNX12, SOD2, SPESP1, SPIN4, SPRY1, SRC, STEEP1, STIM2, STK11, STK24, STK26, STX12, SULT2B1, SUMF2, SYNPO2, TAB3, TADA2B, TAF12, TAF13, TALDO1, TBC1D12, TBL1X, TCF3, TCF7L2, TEFM, TEPSIN, TFAP4, TFPT, THAP1, THAP10, THNSL1, TIGD1, TIMM10, TIMM21, TLCD3A, TM2D1, TMED8, TMEM11, TMEM14C, TMEM150C, TMEM170B, TMEM177, TMEM185A, TMEM187, TMEM201, TMEM222, TMEM259, TMEM51, TMEM54, TMEM65, TMEM91, TMEM95, TMX2, TOB2, TOLLIP, TP53I11, TPRKB, TRADD, TRAPPC3, TRAPPC5, TRIB3, TRIM13, TRIM65, TSR2, TSSC4, TTC9C, TUBG1, TUSC2, TWSG1, TXNL4A, UBE2D1, UBE2J2, UQCR11, VAMP8, VCF1, VMAC, VPS37B, VPS9D1, WBP1L, WDR6, WNT7B, XTBD1, XYLT2, YAP1, YIPF4, YIPF6, YTHDF2, ZBTB17, ZBTB3, ZFPM1, ZFX, ZIC2, ZNF296, ZNF326, ZNF34, ZNF362, ZNF395, ZNF414, ZNF516, ZNF524, ZNF579, ZNF74, ZNF786, ZNRF2, ZRSR2, ZYG11A
Column: 13059_2021_2465_MOESM2_ESM.xlsx-NucS1-gene
Caption: lists were found in Additional file 1: Suppl. Notes, Fig. S16 and Additional files **2**  Additional file 2. The lists of cell type-specific NucSs-genes for MCF7

Genes (378): AADAC, AADACL2, ABCA12, ABCB4, ACAN, ACP3, ADAMTS12, ADAMTS19, ADCY8, ADGRV1, AGR2, AGR3, AHR, AKAP6, AKAP9, AKR1C1, AKR1E2, ALCAM, ALDH1L1, AMZ2, ANGPT1, ANKEF1, ANKRD39, ANKRD55, ANXA13, ARHGAP39, ARHGAP5, ARL15, ASB5, ASTN2, ATP1B1, ATP2B1, ATP6V0D2, ATP6V1C1, ATXN7L3B, B3GALNT1, BARX1, BMP4, BMPER, BTBD3, C1orf21, C7orf25, CACNA1E, CALB1, CARD11, CAV3, CCDC150, CCDC80, CCDC90B, CD180, CD1B, CD200R1L, CD36, CD55, CDC42EP3, CDH12, CDK6, CERS6, CFAP418, CFAP69, CHL1, CIBAR1, CLEC14A, CLRN1, CMC1, CNOT2, CNTN4, CNTN6, COCH, COL21A1, COLGALT2, COPB2, COX6C, CR2, CRH, CRISP2, CRISP3, CTNND2, CXCR4, CYP1B1, DCAF4L2, DCTN4, DDHD1, DDIT4L, DIPK2A, DMTF1, DNAJC1, DORIP1, DYRK2, ELAPOR2, EMCN, EPHA4, EPM2A, ERBB4, ERCC6L2, ERG, ESR1, ETDC, EYA2, FABP3, FAM120A, FAM178B, FAM91A1, FBXL7, FBXO33, FER1L6, FGF12, FIRRM, FLRT2, FOXA2, FSCB, FSTL1, GALNT3, GAPT, GDNF, GGH, GGTLC1, GHSR, GLS, GNAT3, GPR149, GPR156, GPR85, GRB14, GRHL2, GRIN3A, GULP1, GYPC, H3Y1, HACD2, HAPLN1, HCN1, HCRTR2, HDGFL1, HECW1, HLA-C, HLA-DOA, HMGCLL1, HRH1, IGSF10, IKZF2, IL19, IL36G, IL36RN, IL38, IMMP2L, IQCJ, IRGM, JAG1, JPH1, KCNH7, KCNJ15, KCTD3, KIAA0040, KIF2B, KL, KLF10, KLHL38, KRR1, KYNU, LEKR1, LGR5, LHCGR, LONRF2, LRATD2, LRRIQ1, LRRN2, LYSMD3, LYZL1, MAB21L3, MAL2, MAP2, MAST4, MBLAC2, MDGA2, ME3, MED12L, MED30, MIS18BP1, MMADHC, MME, MMP16, MNS1, MOCS1, MON2, MRPS27, MSI2, MVB12B, MYEOV, MYO1B, NAALADL2, NAB1, NAMPT, NAV3, NBPF4, NDRG1, NECAB1, NEMP2, NFASC, NFIL3, NIPAL2, NKAPL, NMD3, NOVA1, NPL, NR2F2, NR3C1, NRIP1, NRXN1, NTNG1, OPRK1, OR10K1, OR10R2, OR10T2, OR2Y1, OR6B1, OTOGL, OTOL1, OTULINL, OXCT1, OXTR, PCSK2, PDE4D, PDE7A, PFN2, PGK2, PI15, PIK3CG, PKIA, PLCB4, PLSCR2, POM121L2, POU1F1, POU5F1B, PPFIA2, PPM1H, PPP1R12A, PPP1R3A, PPP1R9A, PPP2R3A, PPP2R5C, PRDM6, PRDM9, PRG4, PRICKLE2, PRL, PRSS23, PSMA2, PTGFRN, PTPDC1, PXYLP1, RALGAPA2, RASEF, RFX7, RFXAP, RGS18, RGS6, RGS8, RIOK2, RIPK2, RMP64, RNF139, RPL10L, RSRC1, RXFP3, SACK1B, SAMD12, SDC2, SELE, SELL, SEMA3C, SEMA3D, SEMA4C, SETD5, SFXN1, SH3PXD2B, SHOC1, SHTN1, SIPA1L1, SLC12A2, SLC13A1, SLC18B1, SLC24A3, SLC25A24, SLC25A36, SLC31A2, SLC35B4, SLC38A4, SLC46A3, SLC6A15, SLC7A13, SLC8A3, SLC9A2, SLCO3A1, SMIM10L2A, SMIM2, SMIM23, SMIM30, SNAP25, SNTG1, SORCS3, SPAM1, SPEF2, SPINK14, SPINK6, SPOPL, SPTSSB, SRGAP3, SRI, SSTR1, SSTR4, SSUH2, ST3GAL1, ST6GAL2, ST8SIA4, STAT4, STC2, STEAP1, STEAP2, STRIT1, SULF2, SYN2, TBC1D31, TCL1A, TENM4, TENT5A, TET2, TEX51, THEMIS, THUMPD3, TMEM168, TMEM170B, TMEM196, TMEM64, TMEM65, TNFSF10, TNP1, TNPO1, TNR, TOM1L1, TP63, TPRG1, TRHDE, TRIL, TRIQK, TRPS1, TSHZ3, TSPAN2, TSPAN8, TSPYL5, TYW2, UBE3A, UCN3, UFM1, VANGL1, WDPCP, WDR91, WNT7A, WWP1, ZC2HC1A, ZC3H15, ZFHX4, ZFP37, ZFP64, ZFPM2, ZIC1, ZNF217, ZNF30, ZNF385D, ZNF391, ZNF449, ZNF599, ZNF618, ZNF670, ZNF724, ZNF75D, ZSCAN26, ZSCAN9
Column: 13059_2021_2465_MOESM2_ESM.xlsx-NucS2-gene
Caption: lists were found in Additional file 1: Suppl. Notes, Fig. S16 and Additional files **2**  Additional file 2. The lists of cell type-specific NucSs-genes for MCF7

Genes (675): ABAT, ABCA12, ABCA2, ABCA5, ABHD2, ACOT4, ACSS1, ADAMTS19, ADAMTSL4, ADARB1, ADCK1, ADCY5, ADGRF4, ADGRG6, ADK, ADM5, ADPRS, AGAP2, AHI1, AKR1C2, AKR1C3, AKR1E2, ALDH3A2, ALDH3B2, ALDH5A1, AMIGO1, AMMECR1, AMPD2, AMZ1, ANGPTL1, ANKEF1, ANKRD35, ANKRD42, ANKRD46, ANXA3, ANXA9, AP2M1, ARFGEF3, ARL13B, ARSG, ATF7IP2, ATG7, ATOSA, ATP11B, ATP11C, ATP23, ATP2A3, ATP2C2, ATP6V0D1, ATP6V0E2, ATPSCKMT, B3GALNT1, B3GNT9, B4GALNT1, BBS5, BCAP29, BCL2L15, BCL3, BET1L, BICDL1, BICDL2, BMP4, BNIPL, BORCS7, BRCA2, BRCC3, BRD3OS, BRMS1L, BSPRY, C1GALT1, C1QTNF3, C1orf216, C1orf226, C5orf63, C9orf40, CA12, CACNG4, CALCR, CALM3, CAMTA2, CAP2, CAPN13, CARHSP1, CARMIL1, CASD1, CATSPERH, CAV1, CAV2, CBFA2T3, CBR3, CCDC122, CCDC125, CCDC191, CCDC50, CCDC71, CCDC83, CCDC89, CCDC97, CCPG1, CD44, CD58, CDC42EP2, CDK20, CDK6, CDKN3, CDS1, CEP290, CEP41, CEP57L1, CEP70, CFAP418, CFAP44, CHCHD3, CHMP4C, CHPT1, CHRNA3, CHST15, CLASP2, CLEC16A, CLMN, CMC1, CMC4, CMPK2, CMYA5, CNIH2, CNNM1, CNOT6L, COBLL1, COG5, COG6, COP1, COX7A1, CRYBA1, CRYBG1, CT83, CTNNBL1, CTNND2, CTSK, CXCL16, CYP27B1, CYP2R1, DBP, DCTN3, DDHD1, DDX43, DDX60, DECR1, DENND1A, DENND1B, DENND2D, DENND4A, DGKH, DHRS2, DLC1, DLL1, DLX3, DMXL2, DNAJC1, DNAJC22, DOCK8, DORIP1, DUSP5, DUSP6, DYNLT2B, EDEM3, EEA1, EFEMP2, EFHC1, EFL1, ELAPOR1, ELOVL7, EMCN, EMILIN3, EML3, ENPP4, EPAS1, EPS8, EPS8L1, ERCC6, ERP44, EVPL, EXOC6, FAAH, FAM107B, FAM114A2, FAM24B, FAM3A, FBP1, FBXO4, FBXW7, FCHO2, FICD, FKTN, FLRT1, FNDC11, FUCA1, FUNDC2, G6PC3, GAD1, GALC, GAS2L3, GATA2, GBA2, GCH1, GGH, GIN1, GLA, GNAT2, GOLT1A, GPATCH2, GPD1L, GPD2, GPR160, GPR171, GPR21, GRHL1, GRHL3, GSG1, GSTZ1, GXYLT1, GYG1, HCFC2, HENMT1, HERC6, HEY2, HHEX, HID1, HIP1R, HMCN1, HOMER2, HOXA2, HPRT1, HSF4, HSH2D, HSPA4L, HSPB6, HTR2B, HUS1B, HYCC2, HYKK, ICA1, IDNK, IFIH1, IFITM10, IFRD2, IFT57, IGSF10, IKZF2, IL13RA1, IL17RE, IL4R, ILDR1, ILK, INPP4B, INTS6L, IPO11, IRAK4, IRF5, ITGA2, ITGA3, ITGB4, ITGB6, ITGB7, JAG1, JAG2, JAK2, KAT2B, KCNAB3, KCNK15, KCNN4, KCTD18, KIAA0040, KIAA0513, KICS2, KIDINS220, KIF14, KIF16B, KIF18A, KIF21A, KIF3A, KITLG, KLHDC9, KLK6, KNOP1, KRT15, KRT86, LACC1, LAMP2, LCA5L, LDB3, LEAP2, LEMD2, LGALSL, LIF, LIN7A, LIPH, LMBRD1, LMBRD2, LMLN, LNPEP, LNPK, LONRF2, LPIN3, LRRC14, LRRC24, LRRC28, LRRC4, LRRC61, LRRC70, LRRCC1, LSMEM1, LTB4R, LTB4R2, LYPD1, LYPD6, LYPD6B, LYPLAL1, MAB21L2, MACC1, MAN1A1, MAN1A2, MAP2K3, MAP3K21, MAP7, MAP7D1, MAPK15, MAPK7, MBNL3, MBOAT1, MCCD1, ME1, MED12L, MED22, MED30, MED8, MEF2D, MEIS1, MET, METTL2A, MEX3A, MFAP4, MGAT4A, MIA2, MID2, MIMS2, MINAR2, MINDY3, MIPEP, MISO1, MISP, MMGT1, MNS1, MORN2, MOSMO, MPG, MPP7, MPZL3, MRM3, MRPS28, MSH3, MTBP, MTERF2, MTFR1, MTUS1, MTX2, MX1, MYBL1, MYCL, MYH14, MYO6, MYO9A, MYOF, MYORG, NADK2, NBEA, NCOA1, NDRG1, NEBL, NECAB1, NEDD1, NEK6, NEK7, NEMP2, NFATC2, NFIB, NFKB1, NIPAL2, NIPSNAP3A, NMI, NNT, NPNT, NRBP2, NRCAM, NRP1, NSMAF, NSUN3, NUAK1, NUAK2, NUDCD1, NUDT7, NUP210, OAS3, OGN, OPN1SW, ORAI3, ORC5, OSMR, OTULINL, OTX1, OVOL3, P2RY14, P2RY2, P4HA2, PABPN1L, PARP12, PARP16, PATJ, PAX9, PCDHA12, PCDHAC2, PCDHB16, PCDHGC4, PCSK6, PDGFA, PDIA2, PDK4, PDP1, PDZD11, PEA15, PEX3, PFKFB2, PGLYRP1, PHKA1, PIGB, PIGH, PIGZ, PKIA, PKP1, PLCB1, PLEKHO2, PLS1, PM20D1, PM20D2, PNPLA8, POC1B, POFUT2, POLR3B, POT1, PPA2, PPFIA4, PPIP5K2, PPM1E, PPM1H, PPM1K, PPP1R11, PPP1R13B, PPP1R3E, PPRC1, PRDM6, PREB, PREX1, PRLR, PRMT3, PROM2, PRRG4, PSD4, PSTK, PTGFRN, PTMS, PTOV1, PTPDC1, PTPN3, PTPRE, PUS7L, QNG1, RAB25, RABL3, RALGAPA1, RALGAPA2, RANBP17, RARRES1, RASAL1, RASEF, RB1, RBBP8NL, RBM41, REL, RET, REXO5, RGS3, RHPN1, RIN1, RIPK4, RNF13, RNF144B, RNF32, RNF43, RNGTT, RPS6KA5, RSPH1, RSPH4A, RTL6, RUNX2, SALL4, SCAPER, SCN1B, SDR42E1, SEC22A, SENP7, SESTD1, SGCG, SGK3, SHISA9, SHMT2, SHTN1, SIDT1, SIPA1L2, SLC12A2, SLC16A6, SLC16A7, SLC22A15, SLC24A1, SLC24A3, SLC25A13, SLC25A14, SLC25A40, SLC38A6, SLC46A3, SLC60A1, SLC6A14, SLC9A2, SLC9A7, SLCO4A1, SLF1, SMAGP, SMARCD3, SMTN, SMURF2, SNX13, SPAG1, SPATA46, SPICE1, SPPL2A, SRBD1, SRF, SRGAP1, SRPRA, SRRM5, SSH1, ST3GAL1, ST8SIA4, STAP2, STARD13, STK3, STK39, STOML1, STOML2, STON2, STRADB, STX19, STXBP4, STXBP5, SULF1, SUMF1, SVIP, SYCE1L, SYCP2, SYCP3, SYNE2, SYNJ1, SYT10, SYT12, SYTL4, SYTL5, TADA2B, TAP2, TASP1, TBC1D30, TBC1D5, TBX3, TC2N, TCF19, TDRD5, TDRD7, TEDC1, TENT5B, TES, TEX47, TGFA, TGFB3, TGFBI, THADA, THAP10, THNSL1, THRB, THSD4, TIPE3, TMED8, TMEM101, TMEM140, TMEM150C, TMEM164, TMEM18, TMEM185B, TMEM38B, TMEM62, TMEM65, TMEM67, TMPRSS13, TMPRSS2, TMPRSS4, TMTC2, TMX4, TNFRSF6B, TNFSF10, TNS3, TOGARAM1, TOMM22, TOP6BL, TP53INP2, TPI1, TRIO, TRIQK, TRMT10A, TSPAN15, TTC13, TTC31, TTC39A, TTC8, TTLL5, TXNDC16, TXNRD3, UACA, UAP1L1, UBR3, UBXN2B, UNC119, USP2, USP35, USP43, USP6NL, UVRAG, VGLL4, VPS13A, VPS45, VPS50, VPS8, VWA8, WASHC3, WDSUB1, WHRN, WIPF1, XRRA1, YAF2, ZC2HC1A, ZC3H6, ZC3H8, ZCWPW1, ZDHHC23, ZDHHC9, ZFTA, ZHX2, ZIC1, ZMAT3, ZNF185, ZNF275, ZNF280D, ZNF324, ZNF467, ZNF561, ZNF575, ZNF691, ZNF713, ZNF799, ZYX
Column: 13059_2021_2465_MOESM2_ESM.xlsx-NucS3-gene
Caption: lists were found in Additional file 1: Suppl. Notes, Fig. S16 and Additional files **2**  Additional file 2. The lists of cell type-specific NucSs-genes for MCF7

Genes (144): ADGRF1, AGR2, AHCYL1, AKAP6, AKIRIN2, ALX3, ANKRD39, ASCL5, ASPH, ATIC, ATL2, ATP11B, ATP1A1, ATP1B1, ATP6V0D2, BMP5, BRAF, C2CD4D, C2orf76, C5orf58, CACNA1S, CALM2, CCDC167, CDH17, CHIT1, CPEB4, CRB2, DAP, DAPL1, DNAJB8, DNAJC1, DNAJC5B, DPT, DTNB, EGLN3, ELL2, ERBB4, ETV3, FAM174B, FAM178B, FBXO32, FIGN, FOXP1, FOXP4, FREM2, FRMD7, FZD10, GCNT4, GML, GPIHBP1, GRB10, HACD2, HES1, HEY1, HSPA9, IGFN1, IQCJ, ITGB6, JAK1, KCNK5, KDM5B, KLHL25, LINGO4, LSG1, LYNX1, LYPD2, LYST, MAL2, MAP3K1, MARCHF10, MID2, MRPL9, MSX2, MYB, MYLK, NCOA3, NEUROD1, NFASC, PABPC1, PANK3, PCMTD1, PCSK6, PGLYRP3, PGLYRP4, PIGC, PIK3C2B, PKP2, PNPLA8, POU1F1, PSKH2, PTHLH, PTPN1, PTPRK, RGS16, RNASEL, RND3, RORC, RYK, S100A7A, S1PR3, SEMA3C, SEMA4C, SESTD1, SHH, SHOC1, SLC25A48, SLC6A14, SLC6A17, SLURP1, SLURP2, SNX31, SP3, SPOPL, SSBP2, STPG4, STRBP, STRIT1, SUCNR1, SUCO, SULF2, SYNE1, TARP, TDRKH, TENT5A, TENT5C, THAP5, THEM4, THEM5, TIPE3, TMCC3, TMEM164, TMEM37, TMEM9, TMPRSS2, TNS1, TOP1, TPRG1, TRIQK, TSPAN2, TXNDC5, UGCG, VPS13B, VWC2L, ZMYND8
Column: 13059_2021_2465_MOESM2_ESM.xlsx-NucS4-gene
Caption: lists were found in Additional file 1: Suppl. Notes, Fig. S16 and Additional files **2**  Additional file 2. The lists of cell type-specific NucSs-genes for MCF7

Genes (291): ABHD10, ABHD4, ACAA1, ACSS1, AGR2, AJUBA, ALDH3A2, AMDHD2, AMIGO1, ANAPC13, ANK3, ANKRD23, ANKRD35, ANXA9, AP3S2, APEX2, ARFIP2, ARFRP1, ARL6IP5, ATG16L1, ATL3, ATP2C2, BBS4, BDH1, BMP4, BSPRY, BTBD6, C1orf226, C2CD3, CA14, CA2, CABLES2, CACNB3, CACNG4, CBR1, CCDC83, CCDC88C, CCDC89, CCN2, CCPG1, CD160, CD276, CD59, CENPF, CEP15, CEP170B, CIART, CLDN12, COQ4, CORO2A, CPT1B, CREB3, CRIPT, CRYBG1, CSRP1, CTC1, CTSH, CUEDC1, DBNDD2, DCAF11, DCTN1, DDX59, DENND2D, DEXI, DHRS2, DLX3, DNAJA4, DTD2, DTX3L, DVL2, DVL3, ECHS1, ECM1, EFL1, ELAPOR1, EPN3, ERCC4, ERG28, ETNK2, ETV3, EXD2, EXOSC10, FAAP24, FANCD2OS, FASTKD4, FBXW7, FLVCR2, FNDC11, GALNT6, GARNL3, GEM, GLRX2, GNS, GPR87, GSTM3, GVQW3, HBP1, HDAC11, HEBP2, HID1, HIPK1, HMCN1, HS1BP3, HSD17B4, ICMT, IDS, IFI27, IFI6, IFT122, IFT46, IL18BP, INAVA, IRF3, ITGB1BP1, ITGB4, ITGB5, ITGB6, KCNJ13, KCTD3, KCTD4, KCTD7, KITLG, KLK11, KRT15, KRT7, KRT80, LAD1, LENG1, LIMA1, LIMD2, LONRF2, LRFN4, LRRC46, LSMEM1, LTO1, LYPD3, LYSMD2, MAPK3, MAPK7, MARCHF9, MAVS, MCEE, METTL17, METTL25, MICB, MIX23, MKRN2OS, MPZL3, MRPL2, MRPL4, MRPL58, MTCH1, MTMR4, MUC1, MYB, MYD88, MYLK, NADSYN1, NAGLU, NAIF1, NBN, NCEH1, NECAB1, NECTIN4, NEURL1B, NFATC2, NFRKB, NKPD1, NRBP2, NRCAM, NRN1L, NRP1, NSMCE1, NSMCE2, NTHL1, NUDT17, OGG1, OLFML3, OSBPL7, P2RX4, PARP9, PDE8A, PDP2, PER2, PEX10, PEX11B, PIERCE1, PIK3CB, PIK3R4, PKP1, POLE2, POLM, POLR3GL, PPARG, PRDX6, PREX1, PRKCH, PRPF18, PRPF19, PTPN21, PUS1, RBBP8NL, RER1, RFX5, RHPN1, RIOX2, RIPOR1, RNASEL, RNF43, RWDD2A, RXYLT1, SAP25, SCCPDH, SCPEP1, SCRIB, SESN1, SGPL1, SHH, SLC19A1, SLC29A2, SLC2A8, SLC41A1, SLC48A1, SLC6A14, SLC9A8, SLCO4A1, SMG9, SMIM29, SMPD2, SNX22, SP6, SPATA20, SPATA46, SPDEF, SPRED2, SPRYD3, STARD13, STK16, STN1, STX3, SYBU, SYCP2, TAF1C, TARS2, TBL3, TCHP, TCTA, TDRKH, TEX2, TFF3, TGIF2, THADA, THEM4, TIMM22, TMC6, TMEM164, TMEM168, TMEM43, TMX4, TNFRSF6B, TNFSF10, TNIP2, TRIM38, TRIQK, TSPAN17, TSPAN3, TTC21B, TTC36, TTC7A, TTLL5, TUFT1, TWF1, UACA, UBAP2, UQCRC1, UROD, VEGFB, VPS18, WASHC3, WASHC5, WBP2, WIPI1, YPEL2, ZBTB37, ZCCHC9, ZDHHC18, ZIC1, ZKSCAN1, ZMYND8, ZNF740, ZNHIT3
Column: 13059_2021_2465_MOESM2_ESM.xlsx-NucS6-gene
Caption: lists were found in Additional file 1: Suppl. Notes, Fig. S16 and Additional files **2**  Additional file 2. The lists of cell type-specific NucSs-genes for MCF7

Paper: PMC8390234 (part 2 of 6)
